Paper: PMC4447021
Source: Rummagene, which extracts columns of genes from supplementary tables. Genes are given as human symbols even where the study used another organism, and not in the table's order.

Column: 40104_2015_17_MOESM1_ESM.xls-P_vs_NP_In_C_areas_P_0_05-Unnamed_2
Genes (89): ACAT1, ACO2, ACTR3, AGR2, AKR1B1, ALDH4A1, ALDOA, ATP5PD, ATP6V0D1, BCAT1, CAPN1, CASP3, CCT2, CNDP2, CNP, COPG1, CPT2, CS, CTSB, CTSD, EIF2AK2, EIF2S2, EIF4A2, ESD, FKBP4, FTL, GALE, GALM, GLRX, GRHPR, HADHB, HDGFL3, HEXA, HEXB, HNRNPDL, HNRNPK, HSPB1, IFIT1, IFIT3, IFIT5, IQGAP1, ISG15, KARS1, LAP3, LMNA, MATR3, MDH2, MGST3, MIF, MMS19, MX2, NARS1, NCBP1, OAS2, OLFML3, PAFAH1B2, PGK1, PGM2, PGR, PGRMC1, PHB1, PPIA, PRDX5, PSPH, PTK7, PYGL, RPSA, RTCA, SEC61G, SLC25A3, SLC25A4, SLC2A1, SMPDL3B, SMS, SQOR, STAT1, STAT3, STK26, SULT1A1, TINAGL1, TKT, TPPP3, UGDH, UGGT1, UNC45A, UTRN, VCAN, VDAC3, WARS1

Column: 40104_2015_17_MOESM1_ESM.xls-P_vs_NP_In_IC_areas_P_0_05-Unnamed_2
Genes (237): A1BG, ABHD14B, ACAA2, ACAT1, ACLY, ACO1, ACTR3, ADH5, AGRN, AHSG, AKR1B1, ALB, ALDH1A1, ALDH7A1, ANXA5, ANXA8L1, APEX1, APOF, ARF4, ARL6IP5, ARL8B, ATP1B1, BCAT1, BLVRA, BLVRB, C1QBP, CAB39L, CAD, CALD1, CAMK2D, CAMK2G, CAND1, CAPN1, CAPN2, CAST, CCT2, CCT3, CDKN2AIP, CHD4, CKAP5, CLIC1, CLIC4, CLTC, CMBL, CMPK1, CMPK2, CNBP, CNDP2, CNOT1, CNP, COL1A1, COL1A2, COL7A1, COXFA4, CPNE1, CYB5R3, DBNL, DBT, DNPEP, DPYSL3, DYNC1H1, EEF1B2, EIF3E, EIF4G1, EMILIN1, ENO1, ENPP4, EPCAM, ERAP1, ERP29, ESD, FAHD2A, FARSB, FKBP2, FLNB, G6PD, GALK1, GBA1, GCLC, GLRX, GMPR2, GNAI1, GNPDA1, GPD2, GSTK1, GSTP1, GTF2B, GUSB, H2BC21, HADHA, HDGFL3, HEXB, HMGCL, HNRNPF, HNRNPUL2, HP1BP3, HSD17B10, HSDL2, HSP90AB1, HSPA12B, HSPA4, HSPB1, HSPE1, HSPH1, HYOU1, IDH2, IFI35, IFIT2, IFIT3, ISG15, ITGAV, KANK2, KRT7, LAMC1, LCP1, LDHA, LDHB, LGALS3BP, LNPEP, LONP1, MAOA, MAT2B, MDH1, MDH2, MFAP4, MPST, MX2, MYH9, MYO6, NASP, NDRG1, NDUFA5, NDUFV1, NPC1, NUP133, NUP160, NUTF2, OGDH, PCBD1, PCBP1, PCMT1, PGRMC1, PHB2, PIP4K2A, PLAA, PPA2, PPP2CB, PRDX3, PRDX5, PRELP, PRKAR2A, PSMA4, PSMA5, PSMB3, PSMB4, PSMC3, PSMC5, PSMD5, PSME2, PTK7, PTPN1, PURA, PYGB, RAC2, RACK1, RALY, RANBP6, RIGI, RNPEP, ROCK2, RPL11, RPL12, RPS2, RPS20, RPS3A, RSU1, S100A11, SCAF8, SEC11A, SEC13, SEC24A, SERBP1, SFPQ, SH3BGRL3, SHMT2, SKP1, SLC25A1, SLC25A12, SLC25A4, SLIT2, SMOC2, SPTAN1, SPTBN1, SPTBN4, SRI, SRSF7, SSB, STAG2, STAT1, STK26, SVIL, SWAP70, SYK, SYPL1, TALDO1, TAPBP, TBC1D1, TINAGL1, TKFC, TKT, TNPO1, TPI1, TPR, TRIM28, TST, TUBA4A, TUBB, TWF1, TXN, TXNDC5, UBA1, UBR4, USO1, USP5, UTRN, VAT1, VDAC3, VPS35, WARS1, XRCC5, YARS1, YES1, YWHAB, YWHAE, YWHAG, YWHAQ, ZPR1

Column: 40104_2015_17_MOESM1_ESM.xls-C_vs_IC_areas_For_NP_P_0_05-Unnamed_2
Genes (203): ACLY, ACTN1, ACTR1A, ACTR2, AHSG, AKR1A1, ALDH7A1, ALPL, ANXA6, AP1B1, APEX1, ASPN, ATOX1, ATP1B1, ATP5F1A, ATP5F1B, ATP5PO, ATP6V0D1, ATXN10, BZW2, C2, CA2, CALM1, CALR, CALU, CAMK2D, CAND1, CAVIN1, CCT2, CCT3, CCT5, CCT8, CLGN, CNBP, CNDP2, CNOT1, COL1A2, COPA, COPB2, COPG1, CTSB, CYB5A, DBI, DBT, DCN, DDX17, DDX31, DNAJA2, DPP3, DYNC1H1, DYNC1LI1, EEF1D, EFHD2, EIF3E, EIF5A, ENPP4, ERP29, ESYT1, FARSB, FBLN5, FHL1, FKBP10, FSCN1, FUCA2, G6PD, GANAB, GFUS, GLUD1, GNAQ, GOT1, GUSB, H2BC21, HADH, HDGFL3, HDHD2, HNRNPA0, HNRNPDL, HNRNPH1, HNRNPK, HNRNPUL1, HSP90AB1, HSPA1A, HSPA4, HSPA8, HSPB1, HSPE1, IARS1, IPO7, ITGA6, ITGAV, KANK2, KARS1, KHDRBS1, KPNA2, KPNA4, LDHB, LMAN2, LRRC59, LSM3, MAPRE1, MATR3, ME2, MIF, MPST, MSN, MT-CO2, MYL12A, MYL6, MYL9, NCBP1, NDRG1, NDUFA5, NHLRC2, NUCB1, NUP133, NUP160, NUTF2, NXN, PAPSS1, PARP1, PCBP2, PDXP, PEPD, PGAM1, PGM5, PGRMC2, PHB2, PHGDH, PLIN3, PPA1, PPIA, PPIB, PPP2R1A, PRDX1, PRDX3, PRDX4, PRDX6, PRELP, PRKCSH, PSAT1, PSMA2, PSMA4, PSMA5, PSMD1, PSMD5, PSME1, PSPC1, PSPH, PYGL, RACK1, RBBP4, RCN3, RNPEP, RPL23, RPL30, RPN1, RPN2, RPS20, RPS21, RPS7, RPS8, SCARB2, SCRN3, SEC24A, SELENBP1, SEPHS1, SF1, SF3B1, SLC25A11, SMOC2, SPTAN1, SRSF2, SRSF3, SSB, STAT3, STOML2, SUCLA2, SVIL, SYK, TAGLN, TARDBP, TARS1, TMED10, TNS1, TST, TTC38, TUBA4A, TUBB, TXN, TXNDC17, UBC, UGDH, UGP2, UMPS, UNC45A, USP34, USP5, USP9Y, UTRN, VAT1, VDAC1, VDAC2, VPS26A

Column: 40104_2015_17_MOESM1_ESM.xls-C_vs_IC_areas_For_P_P_0_05-Unnamed_2
Genes (172): AARS1, ACAA1, ACTB, ACTG2, ACTN1, AFDN, ALDH1A1, ALDH7A1, ANXA3, ANXA8L1, ARF1, ASPN, BRCA1, BTF3, BZW2, CAMK2G, CCT2, CCT8, CDK5, CFI, CKB, CLIC1, CLTC, CMPK2, CNOT1, CNP, COL12A1, COL15A1, COL1A2, COL6A1, COL6A2, COL6A3, COMT, COPB1, CORO1C, CPSF6, CUL3, DBT, DDX1, DDX31, DDX5, DES, DLD, DNAJA4, DNM1L, DPYSL2, DPYSL3, DRG1, EFTUD2, EMC3, EML4, FAM3C, FBLN5, FERMT2, FGA, FLAD1, FLNA, GALE, GALNS, GC, GCLC, GPD2, GPI, GSN, HARS1, HDGFL3, HMGCL, HNRNPD, HNRNPUL1, HSPA8, HSPB1, HSPG2, IDH2, IMPA1, ITGA1, KHDRBS1, KPNB1, LAMA4, LAMC1, LDHA, LNPEP, LONP1, LSM3, MAOA, MATR3, MCAM, ME2, MICAL1, MPI, MPRIP, MPST, MRGPRF, MTPN, MYH11, MYL6, MYL9, MYLK, MYO1B, NASP, NDUFS2, NDUFV1, NEDD8, NOMO2, NPC1, OLFML1, PA2G4, PAFAH1B2, PALLD, PAPSS1, PDIA6, PDXK, PDXP, PEPD, PGM5, PGRMC2, PHB2, PIP4K2C, PLCB4, PLG, PLIN4, POSTN, PPIA, PRELP, PRKAR2A, PRMT5, PSMB3, PSMC3, PTGIS, PURA, RPL18, RPL23, RPN2, RPS2, RPS20, RRAGC, RTCA, SAMHD1, SCAF8, SCARB2, SCFD1, SEC11A, SEC24B, SLC25A12, SLC25A24, SMTN, SPTAN1, SRSF3, SUCLA2, SYNM, SYNPO2, SYPL1, TAGLN, TBC1D1, TES, TGFBI, THOP1, TJP1, TLN1, TMED10, TNS1, TST, TUBA4A, TXNRD1, UBE2D2, UCHL3, UGP2, UNC45A, USP34, UTRN, VCAN, VCL, VDAC1
